Paper: PMC2780952
Gene lists read by software from the paper's tables and supplementary files (Rummagene). Names were converted to human gene symbols, whatever the organism studied; row order is not kept.

Column: dsp019.nxml--Gene_symbol
Caption: related studies for newly identified candidate PID genes and the associated immunological disorder (Table **1**)  A list of predicted PID genes whose association with immunological disorders has been reported recentlyITGAMBANK1MST1CYLDPTPN2PTPN22TNFAIP3STAT4TNFSF4CTLA4
Genes (10): MST1 CYLD PTPN22 TNFAIP3 STAT4 ITGAM TNFSF4 PTPN2 CTLA4 BANK1

Column: dsp019_dsp019supp_table2.xls-Supplementary_Table_2-Unnamed_2
Caption: [Supplementary Data]
Genes (1428): GALC MAP3K2 FOS PDIA3 SLC14A1 ELF1 SH3BP5 EDNRA PRSS8 ST3GAL3 FBXW11 PTPN18 DAPP1 ERCC1 APEX2 GUCY1A1 TNS3 NEDD9 TSPAN4 CHEK2 MCL1 CREBBP GCNT2 VCAM1 GNA13 KLRC3 SPTB RPS6KA5 SLAMF6 COPB1 NCAPG SMURF2 CD74 GHR C5AR2 ZHX1 GADD45A ARNT OTC CDK9 C1GALT1 FOSL1 CAMK2G SPSB2 MB WASL MSR1 PTGER4 ICAM4 MSH2 DNMT1 NDFIP1 RECQL4 DOK1 LIPA APAF1 FLI1 HOXB4 LGALS3 TCEA1 PROCR SERPINB13 BCL3 DYNLL1 HSH2D SMAD7 LY86 ARHGAP5 CD200 DEDD ACVRL1 CASP14 GATA2 JAG1 PTPN9 CD28 AVPR1A KCNA5 HHIP SPINK1 MAPK8 QKI PTGS1 PLAUR GDI1 IKZF3 MGAT1 PPP3CB CHST3 CTSE PROS1 CASP8AP2 PREX1 SERPINA3 HSPG2 SFTPA1 GJA10 IL2 MECOM ANXA2 KDR HDAC3 CHGB LAT NR2C2 ABCB1 ATF4 PLCG2 MYBL1 AKT1 RC3H1 CD38 FOXQ1 CDK2 STK17B HSPA8 CALCR TIMP3 SFTPD TIA1 KIR3DL1 APOA4 LCP2 SPHK1 TRIM2 GABPA IRF8 MXI1 RIPK1 DLL1 ITK SLA STK36 EXPH5 HJV MAP2K4 TYROBP WIPF2 TRAF1 C1QBP PAX1 APRT APC PACSIN2 HSF1 SLC39A3 ELF4 SERPINC1 KCNE1 ABCD2 SELL PRSS1 NKIRAS1 CYP1A1 KLRD1 HFE UBE2N TICAM1 RASGRP3 JUN WRN THBS2 TNFRSF11B FLT3 NLK LAT2 PTK2B ACE IL13 HIVEP2 DCN CELA2A ITGAE HRG TPO IGBP1 HTR3A CARTPT JAK2 MED12 BIRC3 RABGEF1 CPA3 ARR3 TUBA1B PITX2 KNG1 PIK3R5 RARA TRDMT1 HLA-E NR4A1 B2M PSMD2 NHERF2 AP3S2 TNFRSF1B NCOR1 PIK3AP1 DEDD2 PKD1 CD27 CD4 MCM4 PPFIBP2 EOMES ZMPSTE24 LIME1 BAK1 GAB2 SELP TUB TTC7A SOX4 SMAD5 ITGAM CEP72 HPX HOXB7 CSF2 IKBKB CFHR1 ESPL1 CDKN1B CP MYCN CD2AP DNAJC14 NFATC3 YARS1 SOCS6 CDK6 PIM2 CTSG HLX PRKCSH RAB38 BLOC1S6 TOP3B GPI YES1 RIPK3 AFF1 ARFIP2 FOXP1 LTB PCNA KRAS POLR1G RELA GUCY1A2 KMT2A THBD NOTCH3 CSF3 MED24 POLG RACK1 SERPINB1 COPG1 FADD CUX1 ICOSLG HLA-G GDNF SOX11 TXNRD2 KAT6A EPO CFHR4 CASR EYA1 TP53BP1 CCL21 MS4A1 CPAP MAPK14 PLP1 PTTG1 LY75 STAT4 MERTK HPS3 TBX10 IRAK3 ST3GAL2 ZEB1 GPX1 SPEN DFFB BDKRB1 EPAS1 SYK CDKN2A SLC4A4 COG5 PRDX1 CTSA MRPL17 AFF4 CCR1 GNAI2 CD207 PTPN11 GNAZ PRKCI MYC SLC7A11 LIMD1 VNN2 ERAP1 F11 CLTC NSMAF ANXA7 BLOC1S5 BCL6B MAP2K6 RNF11 FCER1G KLKB1 NPC2 ESM1 RXFP1 CAV1 IGFBP2 SKIL PTN CD58 PRKCZ RAB11B TMOD1 CD1D CEP126 PRDM11 SLA2 TFB2M ID1 SMC2 SUMO4 CD48 CSNK1A1 MAPK15 ADRB2 HRH1 RXRB EWSR1 KL EBF1 SYTL5 IL27RA CCDC90B GLRA1 P2RY12 CACNA1A DIDO1 GNA12 CYLD SLC6A8 MDK GMEB1 MYO18A HDHD2 SPARC RBM15 RABGGTA ATCAY CCNB2 GADD45G MAPK9 ADAMTS13 CBL MALT1 FNBP1 RARG CFHR3 IL6R LMNA IMPDH2 TCF7 JCHAIN POU2AF1 AGTR1 SEMA4A F2R APOA1 CACNA2D2 SERPINB2 DEF6 SEMA4D HP PBX2 HCK AGER OLFM4 RAP1A WWP1 H2AX KIFC3 MGAT5 TRAF2 MAD2L1 C5AR1 BIRC6 KIR2DL2 LY9 NFATC1 ACP1 NFAT5 NODAL NOTCH2 FES BFAR REL COPG2 ALOX5 RAPGEF2 NAGLU CD33 CASP3 SH3KBP1 ETV6 MED19 GADD45B NPR3 CD14 DDX24 NCAPH2 IL15 NFATC2 MED10 SUMO2 XPO1 ABCD1 TACC3 LCAT PDCD11 PTAFR DYNLL2 TXLNA CD83 SOCS3 SULT1E1 PAG1 IL3RA ETS1 PTEN STK11 PRKCQ OGA SIRAL1 CACYBP ACKR3 IL6ST MZF1 PTX3 HMGA1 WNT10A KRTAP4-12 MAP3K8 PELI1 E2F1 MFGE8 CKS1B MTTP KIR2DL4 DOCK2 NPRL3 TASP1 SERPINA1 DGKA KPNA2 COPS6 E2F4 PTPN22 ITGB6 CALM1 SORBS1 IL4 MAML1 PSMB8 SPP1 SOX17 BAG4 RBPJ HBA2 CASP4 HLA-DRB5 LTF MITF VPS13A PLEC DSG3 ITGA2B CRIP3 FEN1 CITED2 BIK ASB11 PAX5 CASP2 CD244 SMARCA4 CSF1R KXD1 SPI1 BAD KITLG MPZL3 NPM1 BCL11A KIT IL31 HK1 NTAQ1 HPS5 IL1R1 LPA RASSF5 NFYB UBE2D3 GANAB ZFP36 PARL CDKN1A PSIP1 CASP9 ELOVL4 IL31RA PCMT1 GRAP2 SIGLEC11 KIFAP3 GSPT1 PPP3CC RAC3 GPC3 SCG5 PIM3 ZFP36L1 PLA2G15 PAEP FGF1 ERN1 DEFA1 SP3 GPR132 PROC MAP4K1 F2RL1 INHBA NT5E CAMLG CAMK2D ITPKC SIRPA IMPDH1 STUB1 FANCC NMI PTPN7 RGS1 HHEX TSHR HCLS1 HOXD3 SLC37A4 CD81 CAPG IREB2 KIR2DL5A ANAPC2 GATA6 SIPA1L1 LTA FKBP2 ZMYM2 KISS1R SLC11A2 CTSD FECH CSNK2A1 MCM5 SLC7A7 SYTL1 HLA-DRB1 PSTPIP2 ARAF JAG2 IL2RB MMP14 IRF1 FOXO3 RPS6KA4 B3GNT2 KPNA1 NCOR2 TWIST1 TWIST2 TANK CD93 BCAP31 LDB1 TLN1 CCND3 INVS HIF1A HOXB9 MYO1E CTTN ZBTB7A INPP5D CYP27B1 ITGAV GUCY1B1 ID2 AR NQO1 FBLN1 CBLB HEXB NR3C2 UBQLN4 ADD2 SIPA1 RASSF1 TNF ARHGDIB HLA-C RYBP CARD8 PI4K2B CPN1 RGS21 IL15RA ITGB7 PPFIA1 ARHGEF11 PKLR CHD3 MYH9 RAPGEF6 FGA PTPN21 DNAH11 F2RL2 CR1 ABCC4 IL11RA RANBP9 MMP7 BMI1 NKX2-3 IFNAR1 FCGR2B BCL11B AP3D1 KIFC2 RARB UBB CD5 CD69 APOC3 TLR8 PSEN1 RGS10 ERCC5 TAF6L DBNL EXOC6 NCR3 SLC22A6 KLRC2 CCNE2 TICAM2 MARCHF11 LSP1 SUMO3 PTMA SAFB PDCD1LG2 IFNB1 SRSF2 CD37 PTPN3 TRA H1-2 FGG BIRC5 HUS1 TYRO3 ING1 CRKL POM121 FOXA2 IL1RAP ARSB MARCHF7 LIFR TPMT RTKN DNASE1 CMTM3 CAMP TRAF6 ZNF467 SHOC2 IRAK1 GBX2 FAF1 GZMA VPREB3 TUBB3 H1-3 CR2 DICER1 CD47 AP1G1 RUNX1 CRLF1 CARD11 EBI3 WIPF1 ITSN2 EEF1G FGFR2 TSPAN32 GSX1 TUBB1 CD9 TP53 ATF2 SFRP1 GNG2 MCM3AP IKBKE MANBA MEF2C SIRT6 VEGFA INPP1 HTRA2 MYB RUNX2 VDR SMAD2 ABCG1 CYTH2 FCGR3B ZXDC NCALD ZIC3 MARCO ERG28 PAX3 LMO4 IRF2 HLA-DQA1 ALPL PSMA4 LYPLA2 TNFSF13B CSF2RB IL5RA ADAR CHUK MASP1 TNFRSF10D MEIS1 KLF6 MR1 UROS ZBTB18 STEAP3 GSN MATK TFR2 FKBP1A TBX21 CD226 STAM2 GATA3 MAPK3 TNIP2 UBASH3A SH2B3 HEPH MEOX2 CBFB AVPR2 TGFA NDUFV2 KAT5 GDF11 HLA-B RIPK2 KLRK1 CXCL12 JUNB HOXA3 FUS CAPNS1 CORO1A ARHGDIA UCHL1 G6PC3 CAPN3 CDH17 PPP2R3C PICALM MAP3K14 ELK4 GP1BA EPB42 RPS6KA1 FANCA PPP3R2 BRAF ADORA2A PLCG1 CTLA4 KCNN4 EIF2AK2 SERPINE1 HCST TFRC IKZF1 LAX1 DPH1 LSM1 RAD54B SKAP1 ARF6 PKNOX1 TOPBP1 VHL CDK4 PRG2 DKK2 RB1 PTCRA RHEB PTGIR SMAD3 HGF WNT4 SRC KIR2DL3 ST14 DTNBP1 DAD1 PCGF2 FABP4 CD5L VAV1 HR NKIRAS2 IL23A PIAS1 PRDM16 SASH3 LECT2 GCK NCF4 TBXA2R CEBPB UBC DOK3 NPC1 APOE RRM2B PRMT5 RHOH MYD88 CD274 PLAT BTLA GPLD1 NQO2 SIX1 DIAPH1 ERRFI1 NFKBIE FHIT BHLHE40 RAD50 FYB1 RCAN1 TRAPPC2 LYN PDGFRB FXR1 TNFRSF4 EPHB6 SOX13 CASP1 PTPRH TUBA4A RAP1GDS1 PLCL2 AQP2 TEK GSTZ1 PKD2 RORC AHR AXL TNFSF4 NOXA1 SLC7A10 RNASEL FOXG1 DOK2 ZNF385A ICAM1 CHD4 LIF TAL1 GNAI3 TNFSF14 DMTN LAMA4 IRF4 PIK3CA MTF1 NCR1 TBXAS1 TNFRSF10B HMGB3 SLC12A1 PTHLH KLF1 EEF1A1 CDKN2C GAS6 XRCC5 IL5 NEU1 ITGB3 SPTA1 CD86 PPP4C LYL1 SNAI2 ARID5B PELI2 FYN LEPR DDIT3 MAPK1 MYRIP STAM RUNX3 CD70 LY96 HPR TREX1 ALDH1A2 PIK3CD SNAP23 TXNIP ITGA6 PIGQ ARHGAP1 INHA KPNA6 CHRD FNTB IL33R PTF1A ADORA2B PRDX2 SH3BP2 KCNJ1 COL1A1 PIK3CG TRIP10 NKX2-5 ALOX15 PSMB10 TCF3 CFHR5 FCER2 CYS1 DUSP1 AP2B1 CCR5 H1-4 SATB1 PRKCD ECE1 PRPF40A CBX5 RABGGTB IL9R RBP1 IBTK MX1 HOXA7 POU1F1 PLD2 POMT1 MADD SLC40A1 ABCG2 VAV2 SLC19A2 CYTH1 SDC1 FBF1 NFKB1 TIMP2 IL4R FBN1 XRCC4 EPOR DKK3 B4GALNT1 CRP COL4A1 PRKD1 FGR TRIM3 SERPIND1 TNFSF13 LTB4R GATA4 UBE2E3 TCF12 RASGRP1 SUMF1 CTNNB1 PCYT1A SERPINB9 NFAM1 MMP3 PIM1 LDLR HPS4 NR2C1 CEACAM1 SLAMF1 WWP2 DUSP3 LHX2 CSK ITGA2 NR3C1 PIGY GALR2 TIMP1 BIRC2 NPPA SOCS1 ERBIN DPM2 PSMB11 TCF21 STRADB LAG3 TRPC4AP CPB2 CYP1A2 FBXW7 GLB1 PIGH ADM SH2B2 MC4R IL1A ALOX12 BLOC1S4 PSME3 TRAT1 STOM ZBTB32 PROX1 ELP1 P2RX7 BACH2 PPT2 PIK3CB TCF4 FLNA CRH ALK SMPD1 TUSC2 LILRB2 TAF6 A2M RELB GZMB PPT1 PDGFRA F13B CBX2 MDM2 PTPN2 HAMP RHOG PSMB9 NF1 MLLT3 PGM3 MAGED1 SIGLEC1 UBE2D2 TIPARP SMC1A GP1BB PMAIP1 CD8B SP4 LRIF1 PTK2 PLSCR3 SMAD4 RPA1 TGM2 THRA PYCARD TNFAIP3 CXCR5 MCM3 SLC4A11 HIP1 ABCB4 PRKDC BAX BMPR1A NOD1 TRAF5 GRAP ARF1 KLHL6 MGAT2 FCN2 NR4A3 CEBPA ERCC2 TXK TNFRSF10A RAF1 YBX1 TG JAKMIP1 NOTCH1 PTCH2 NFE2L1 CYCS LMO2 MSX2 SHARPIN B9D2 FGF23 FUT4 SWAP70 ITGB1 MOAP1 ATG5 SCTR GDF1 HOXB3 SOD2 CD22 AQP10 SLC38A2 MESP1 TRD HMOX1 PPM1D BCL10 CDKN1C GCNT1 NPR2 KRT81 FCAR RPS19 STAT5A MAP3K7 VAV3 MAN2B1 CDC37 FOXH1 PTPN13 ARPC1B CD151 FGFR3 PBX1 BUB1 AP1B1 RXRA DGKZ PLSCR1 ARID3A TAL2 SLPI PRKCE CTNNA2 CD44 PEX7 PTGDR2 IDUA ZFPM1 G3BP2 TGFBR1 TLX1 PGGT1B ATF7 ID3 STAT2 FCRL3 PTPN6 YWHAB TWSG1 FOXM1 BLK CD80 IL1RN TEC CDS2 ITGAL CBS E2F2 ARHGAP4 MLLT6 GNAI1 UBE2I TGFBR3 HSP90AA1 SIT1 GBA1 CYTIP EZH2 SGPL1 ITPKB SPHK2 PIP5K1B CRISP3 ABCC11 PSEN2 ICAM3 GTF2I NFKB2 CAPN1 CCAR1 ANXA5 PIAS4 SPIB STK24 CIAPIN1 GIT2 ZBTB7B TLR9 CDC34 BCL6 HLA-A POU2F2 ANK1 PLG CLU STAT6 WT1 CSF1 TRAP1 TNFRSF8 RPS6KA3 CLCN7 KLRC1 IL13RA2 PIK3R1 FGF8 DRD1 NUCLEOLIN RAP1B TRAF3 RAD54L SELE KIR2DS1 XRCC6 LEFTY2 TLR6 KLF11 BCL2L1 MMP12 CDC25A TUBB MST1 HPRT1 SLAMF7 RHOJ IL25 B4GALT1 NEK1 DISP3 AQP9 KIR2DL1 FCER1A SPRED1 PSMA3 NTRK1 CNTROB BUB1B PSAP SRSF3 DNASE2 NKX3-2 KIAA0513 DNTT CTSL GATA1 NLRC4 RAB27B WHRN GNA11 TRAF3IP2 DST ERF LRP5 EP300 MLLT11 JMJD6 MAFK RAC1 TLR2 GNAQ KIR3DL2 TLR4 CFLAR SLC19A1 PIAS3 TIRAP SOAT1 PECAM1 POU2F1 IL7 PTPRCAP HELLS P2RY10 TF RCAN2 GFUS JUND POLM BANK1 XBP1 PAWR IFNG ATR CD72 MIF BCL2L11 CX3CL1 LDOC1 HPS1 LILRB3 JAK1 SPRED2 SH2D2A CD34 THPO OCA2 PLAU COL2A1 MELTF ATP6V0D2 MAFG ISCU ENG ITGAD PRKCB FLT3LG TDP2 SNX3 CFC1 MCM7 LRFN2 SYTL3 MPZ CCNK CTSK F9 IAPP RPA2 INS BCL2 HLA-DMA L3MBTL3 C3AR1 JARID2 HBZ XPA H1-0 SMARCA5 CCND2 GP6 KLF2 BDKRB2 ITGA4 ZNF148 CFTR ALAS2 CCND1 GRN ARRB2 SGSH PTGS2 TNFRSF25 FGF20 HSPA4 NUP98 CD24 PAX9 WWOX TRADD GRB2 VASP FZD9 CDKN2B PIK3R3 PML CCNE1 HLA-F FIG4 PIGR THBS1 SLC25A19
